Source: Rummagene, which extracts columns of genes from supplementary tables. Genes are given as human symbols even where the study used another organism, and not in the table's order.

Genes (17): MPO, IL2, PLG, F2, CHEK2, MET, TLR9, ABCB1, TNF, AKT1, RELA, GPR35, CCR1, PTGS2, MMP9, MMP3, SYK
Column: marinedrugs-22-00175.nxml-Table_2-Gene

Paper: PMC11050939
